Paper: PMC9866184
Gene lists read by software from the paper's tables and supplementary files (Rummagene). Names were converted to human gene symbols, whatever the organism studied; row order is not kept.

Column: viruses-15-00104.nxml--Gene_Symbol
Caption: significant which was related primarily to “neutrophil mediated immunity” (GO:0002446) and included 16 genes (**Table 2**)  Genes participating in the neutrophil-mediated immunity process and their corresponding differential expression status in COVID-19. Up represents upregulated; down represents downregulatedALDOCCD14CEACAM1CEACAM3CYBADOCK2ENPP4FABP5FCGR2AGGHHPHVCN1IQGAP2S100A9TLR2TXNDC5
Genes (16): HVCN1 CYBA TLR2 CEACAM1 DOCK2 CEACAM3 FABP5 ALDOC FCGR2A IQGAP2 CD14 ENPP4 HP TXNDC5 S100A9 GGH
